Source: Rummagene, which extracts columns of genes from supplementary tables. Genes are given as human symbols even where the study used another organism, and not in the table's order.

Genes (25): HAP1, ATP1B3, LDHAL6B, FGG, NXF2, SEC24C, RAD50, PPP1R3A, MYH15, RAG2, PSAT1, CD79B, RPS6KA1, TAS2R31, ATP6V0A4, FTCD, DTX2, B3GAT1, CHIA, CACNA1F, AKR1C2, PML, CADM3, ITGB5, H3C14
Column: oncotarget-07-49743-s004.xlsx-GenePathways-Genes
Caption: as well as in pathways related to metabolism, inflammation, post-translational modifications, protein-processing, and cancer (**Supplementary Table S3**)

Genes (360): SOCS3, RNASEH2A, RAB18, SNRPE, NUP42, RUVBL1, KPNA2, ABI2, COL11A1, CRKL, SOD2, CDKN3, C1R, KIF23, RAB29, VBP1, MCM7, APBB2, TANK, IGF2BP2, MCM3, ESM1, KLRK1, STK3, ALCAM, H2AZ2, POFUT1, ILF2, HLA-DOB, BST1, RGS1, C3AR1, IFITM3, STK17B, CXCR4, NASP, CD83, CD53, PILRA, CCN4, TRDN, HCLS1, TNFSF11, BUB3, FAM3C, FYN, NIFK, PIGK, KIF4A, UBE2C, POLR2K, DLGAP5, PDE5A, LILRA2, NCF4, BCL7A, NT5E, ACVR1, PTGDR2, CORT, IL13RA2, FOXF2, GNA12, KIF2C, CENPE, AHSA1, DCBLD2, SPARC, PLAT, APLNR, MS4A4A, INHBB, CENPA, CCT3, CCL11, RUNX1, EPB41, PLA2G7, MSC, EDN1, TNC, PIK3CD, PCOLCE, GNRH1, RAD51, ADAM10, RAC1, GTPBP4, NID2, PRAME, ACTL6A, CD47, CDK2, INHBA, CCL3, RFC3, SIGLEC7, CAMK1, CCL20, FCGR2A, CD79B, ERBB2, CENPF, COL1A2, ECM2, ITGA4, XRN2, TK1, PHC2, ITGB1BP1, UBE2L6, LAMA2, RHEB, PIM2, H2AZ1, TAF1A, IRS1, RGS19, LCP2, IVNS1ABP, CSF3R, CKLF, DNAJB11, GUCY1A1, HSPD1, KIF14, RGS16, ECT2, NFKB2, MAPK8, SELL, RAC2, CXCL6, NRCAM, TROAP, PHF19, AKAP3, SP100, THY1, GPR65, PRDX4, IFITM1, PTPRC, PTPRJ, IFIT1, THBS2, SELPLG, EGR2, ANKH, NR2F1, ASAP1, KIF3C, MSH6, ARHGDIB, CALCA, POLR1C, SERPING1, ADCY3, TEK, MAPK8IP3, SRSF10, CD163, RFXAP, CREM, LCP1, ADAR, DKC1, SEMA3C, E2F6, LHCGR, CKS2, CD38, EFEMP2, CCT7, LAMB1, GTF2H2, PDE4B, CCL18, SP110, IL10RA, LBR, MYO5C, STEAP2, ADGRE3, AURKB, AQP9, EXO1, COL15A1, LMNA, BST2, MAPRE1, MYC, CBX6, HERC5, CCN1, PRDX3, MRE11, RAD54L, LILRB3, LSAMP, IGHMBP2, SNX13, PCNA, PTGS2, TSN, PKMYT1, ANLN, SUMO3, KBTBD2, CBFB, FGR, JADE2, TFAM, CKS1B, NR4A1, CHN1, ORC3, RAB32, PTTG1, NUP98, FLT1, IFITM2, FPR2, AGT, SERPINA3, TNFAIP6, MAPK1, SERPINH1, MYH9, RAB8B, FOS, LTBP1, CORO1C, IGF2, HAT1, GNG10, BLM, JAG1, TTK, CHST2, ICAM1, CCT4, PCDH12, TYROBP, PAIP1, DNMT3B, F13A1, SLA, NCF2, MCM6, BYSL, FAP, LTBR, TMED5, HMGA2, GRK3, CDC45, ZWINT, E2F4, TFEC, DUSP2, GPR183, COX17, IL1B, RAD51AP1, LST1, SH2D3C, CDC5L, SMARCA5, EIF2B3, IFNGR1, PENK, MFHAS1, TRIP13, CDC42BPA, PLAU, TLR4, BMP6, CCL8, RFC4, CYBB, GNG11, SSR3, NINJ1, MYO1F, ITGAX, MYBL2, THBS1, RANBP1, SRSF2, RIMS2, SYP, CHAF1B, FRAT1, CD4, STMN1, CHEK1, CSF2RB, PARK7, PLEK, EFNA1, CDC25B, C1QB, SH2D2A, TNFAIP3, CYCS, KDR, FYB1, P2RX5, CDH11, LY6E, ITGA6, NUP160, ATR, PROCR, ITM2B, MEF2C, IFIT2, STAMBP, FLRT3, MDC1, CD69, CCNB2, ITGAV, TOPBP1, BUB1, DOCK9, TOP2A, HDGF, UBE2E3, G0S2, CXCL9, DISC1, LAMC2, NEK2, FMNL1, CD81, DLC1, CEBPB, LGALS1, FN1, HCK, FPR1, HMGB3, SSX2IP, PRKDC, IL18BP, MNDA, POP1, CXCL1, BIRC5, H2AC25, DUSP6, POT1, PTAFR, PLA2G4C, NUDT1, TNFRSF11B, PLK1, IFI30
Column: oncotarget-07-49743-s002.xlsx-Sheet1-Table_S1_SNR_analysis_of_Cluster_C_marker_genes
Caption: that IMP2 overexpression was associated with the gene expression profile of Greenawalt's Cluster C (**Supplementary Table S1**)

Genes (7): RPS6KA1, SIGMAR1, RAG2, PML, GRK2, CHIA, DCSTAMP
Column: oncotarget-07-49743-s003.xlsx-GOTermANDParticipation-V3
Caption: having strongly correlated expression with IMP2 (threshold 0.85) showed enrichment for processes stimulating growth (**Supplementary Table S2**)

Paper: PMC5226544
